Paper: PMC4580625 (part 18 of 22)
Source: Rummagene, which extracts columns of genes from supplementary tables. Genes are given as human symbols even where the study used another organism, and not in the table's order.

Column: pone.0138726.s006.xlsx-random_modules-rand_252
Genes (69): RECK SMS TMEM218 ISYNA1 SLC6A17 ZSWIM9 CALML6 B3GAT2 TAFA4 DOK5 ZG16B SLC13A2 ZBTB34 OR9G4 ZNF569 LY6G5C CDKL5 POTEF DNALI1 FOXF2 ZNF638 EFCAB8 PPARA ZNF672 KRTAP10-12 DIXDC1 LTA RAET1G NCOR2 UPK3B SOD2 KLHL25 LDLRAD2 ZNF154 MSANTD2 SSC4D CCT4 ETV4 TAF11 ACO2 TNFRSF4 DNAJC25 PFDN6 MAGEB16 MLXIPL TUT7 KCNA3 IL16 EGFL8 PDCD2L HLX FUCA2 NUDT14 UBA2 NMS MRAP UQCC4 NANP LMO7 OSBPL6 HTR7 ZC3H11D GID8 MCTP1 VWC2L MYSM1 STAC2 PSME3IP1 MTMR6

Column: pone.0138726.s006.xlsx-random_modules-rand_253
Genes (71): CACNA2D4 SSU72L6 RAMACL ZC3H8 ING5 OR52N5 VANGL1 POLR2M RUVBL1 MOG FRYL USHBP1 PFDN5 NADK2 ZC3H12D LPAR3 CACFD1 RGS7 TNF PHIP LZTR1 OR5V1 ETV3L HLA-DQA2 PAFAH2 CAP1 CKS2 GPR87 PDP2 IL38 TAOK2 WRNIP1 RNF31 HOXA2 SART3 CHD1 PPP1R3E ARHGAP42 ARHGEF2 ZNF491 USP6 NXPH3 KRT3 ZNF507 SLC22A12 RNF223 ITIH5 MYT1L HSD3B7 PRR18 FRK HECTD3 PALM2AKAP2 PIH1D2 ZWILCH SLC10A5 SAT1 APCDD1L MT1A HARS1 TIMM50 HERC1 PROM1 LGSN MANBAL IZUMO1 KDM4D RHOQ PDLIM4 ECHS1 HABP4

Column: pone.0138726.s006.xlsx-random_modules-rand_254
Genes (71): YOD1 CTSA DOCK8 UBE2A AKAP10 CKLF-CMTM1 CLIC1 PRH2 CD209 IFRD1 ZNF548 SETMAR IRX5 CARS2 GRIN1 PSMB8 PIK3R4 IKZF2 IGSF3 PRRC2A ZNF596 PRDM6 TRPM7 REXO4 AGER ANKRD52 TMCO2 KLHL26 CEP85 CAPN9 DDAH1 IGDCC3 DDA1 H4C4 FAM168B ZNF549 MELK JAKMIP1 COPS3 BSPRY SNX11 OR1L3 LILRB1 SEPSECS NREP GBP7 PDS5A FDCSP FAIM UBE2J1 TRIM49C PHYHD1 MRTFB ADAT1 IGLON5 ACYP1 GJB5 C3orf70 DEFB4B HSPA1B EPHA1 ABCA13 BCL3 SAXO5 SYT15 ZNF233 ISM2 ZNF433 CDPF1 CCPG1 SPDYE2

Column: pone.0138726.s006.xlsx-random_modules-rand_255
Genes (64): NCOA4 KIR2DS4 C4BPA EIF3CL CDK9 CLIC3 NMRK2 MSN SPEM1 LRFN2 LRIT1 LINGO4 RALGAPA2 ZBTB18 RNFT1 PSMD1 VPS8 NXPH4 ARL5C FANCE NUP42 TEX2 SLC43A1 OR14I1 C1orf141 FGF4 ZNF334 MFN2 GALNT13 ARHGEF28 CWC25 MLLT3 CD226 MRPL55 LRRC10B POTEG KIFC3 GOLGA8B CDH24 POM121L12 BAMBI GTF2A1L KAZN USP5 AKR1C4 RPS9 GTPBP1 EIF3G CTSH LZTFL1 RAD51 TMEM258 COX7A2 SFRP5 SLC66A2 KRTAP26-1 ITM2C BMS1 EIF1AD CLIC1 MPEG1 CHCHD3 FAM9C OR5K4

Column: pone.0138726.s006.xlsx-random_modules-rand_256
Genes (63): PNCK GATM LDHC RPL19 ZMYM4 RCN2 SLC45A1 PAGE3 WDR53 MRPL40 TCP11 FATE1 BICRA SLBP TNFAIP2 C6orf58 RAC1 SCN1B ZNF514 SDR16C5 PGA3 ST6GALNAC1 SDC2 HLA-DRB3 AP3D1 DBF4 WDR17 S100A4 RTL1 TUT1 SOD3 TAB1 TMBIM1 HEY2 CPM TFPT L3MBTL1 RGL1 PEX5L PARP8 VAPB NYAP1 VWCE CD33 MSI2 C13orf42 MBD3L3 GRIK3 KIF24 FGF19 KMT2A MCM3AP SEBOX PNMT SLC49A4 KREMEN2 DCAF6 GNA15 KLRG2 UROS NCLN BCL7C PRPF31

Column: pone.0138726.s006.xlsx-random_modules-rand_257
Genes (69): HECA PPP1R15A CD48 STPG3 TBC1D2B NFYB GSDMA HMGXB3 LY6G6C SRRM1 RPS25 IL36RN SNX17 CBX2 ARID1A SART3 GHDC ACVRL1 GPATCH8 FSTL5 HELZ SMG9 ACOT4 ANXA10 MYO6 DNAJA1 PGM2 POLQ DYNLL2 RFX7 GADD45B GPAT4 RING1 ZYX GRM1 GPBP1L1 VAV2 PARM1 THAP9 ZZEF1 LAMC1 IQGAP2 ASPHD2 FBXO45 FHIT ESR2 PPP1R3G SOX6 SUSD6 UBD LRRC26 GNAZ POLR1H LY6G6D VPS29 CLIC1 SEC16A TTC39A P4HA3 S1PR5 MROH9 ZC3HC1 NT5M MID1IP1 TMEM131L CGB8 OLFM2 PBX4 PFKFB4

Column: pone.0138726.s006.xlsx-random_modules-rand_258
Genes (61): NOTCH2 BARHL1 SETSIP DHH RAB27A XPO6 MPPE1 OR6K3 MTFR2 DGKB RIIAD1 ZSCAN23 AADAC SLC35E4 COL24A1 LCA5 PSAP SLC35A5 IL26 REM1 TRPC1 ATP2B3 DKC1 ECSCR CDC50B CPB1 DND1 KPNA5 SEL1L2 PRR20E TRUB1 ME1 MARVELD3 LRP12 SERPINA1 SKIC8 CHD2 ACAT2 PIGX HIKESHI OR2T34 HLA-B LCNL1 RAPGEF4 CDH24 CTDSP1 MSX1 GNAQ AKR1C2 ETFDH RGPD5 DIO2 MBIP PRLR PRPF31 KIF18A GH2 PRR3 MXD3 CYFIP2 A1BG

Column: pone.0138726.s006.xlsx-random_modules-rand_259
Genes (71): FRS2 KRT78 ZC3H10 PRPF8 HLA-A LRRC75B PLCG2 ZNF621 POLB MTX1 PRDM12 OR2AP1 CIART TMEM33 CNTN6 RMND1 GADD45A HCFC1R1 SERPINI1 UGT1A9 TONSL RPP14 TRIM49D1 ETV3 LUC7L3 PLEKHM1 NDST1 HDAC11 R3HDM1 LCN2 GKN2 DYNLT4 ORC6 MAGEA3 ZMYND19 CST9 INTS7 UNC5CL TRIM15 THOC7 LTO1 ACP3 TP53TG5 SHC3 CRYM TRAK1 ZNF441 NT5C3B HPGD RAB31 ZBTB7B PDCD4 WDR12 LRRC58 CT47A8 FAM86B2 PCGF6 FKBP7 ARFGEF1 MSH5 PPP1R11 CDR2L ZNF281 ATAD5 ARID4A DTX2 PLAAT5 DUSP3 MAGEH1 BAGE4 SAXO2

Column: pone.0138726.s006.xlsx-random_modules-rand_260
Genes (68): ASPDH UNC5CL OSCAR STX19 HAUS2 EIF2D NECAP1 GTF2H2 TAFA5 MIEF2 METTL6 OR52N2 GABRR1 FBXL5 GJD3 PSMB8 PRR15 CWC15 POGLUT1 SELENOI SPACA5B TMX3 SEMA3B CDK11B LNX2 OPN3 SLC22A5 SELL ERCC4 PABPC5 ITGA6 FTO OXT LCN6 AQP8 ZNF221 PDSS1 BSG ARF4 RBBP6 ABCB5 ERP27 DNASE2B TBC1D3B COPE GDF10 PER1 IGFN1 POU6F1 MYBPC1 GNGT1 RASD2 SLC9A1 DROSHA DDX39B WDR83OS SERPINA10 C10orf62 SIDT1 GOLGA2 OR12D3 BAZ1B HSPA1B LCOR VTI1A ANG NCDN SLC12A1

Column: pone.0138726.s006.xlsx-random_modules-rand_261
Genes (65): MAGEB2 NOS2 THEM6 APLN PCDHB10 MINDY4B TPGS1 TNS3 BPHL CNTN2 MYOM3 APOL3 CABP2 RBM33 TMEM97 PAXBP1 TIMM8B IDO2 HHATL GP6 UCN3 SLC9B1 SLC25A51 HRAS SUGCT OR1D4 CNTNAP3 OR1B1 RAB8B C6orf47 ZNF621 UIMC1 ZNF518B CMTM5 LDOC1 CTXN2 IL21 CFAP97D1 RUSC1 PPY SIPA1L1 BCL9L H4C14 CPA5 DCT CFAP52 PNMA6A ZNF697 HOOK1 BCCIP ZBED1 RS1 GPR132 LGALS8 MAML2 EFCAB13 SRRM3 ADCY9 OVCH2 GNA15 POSTN ERICH6B POLR1H KCND1 ZNF366

Column: pone.0138726.s006.xlsx-random_modules-rand_262
Genes (74): MROH2B NUDCD1 CLIP1 RIMBP3C ULK3 CALHM5 APP HAPLN4 CALB2 OSCAR PCGF6 RPL3L ASPG SLC39A8 OTOP2 ECI1 MBLAC2 PIGH MTF1 THEMIS2 DLG2 DUSP3 CYP26C1 RSPO2 DCAF10 UBE4A OR5D14 VASP DAB1 TMEM132D CCDC185 EDN3 PRELID3A RNF19A NUDT8 TLCD2 VBP1 C6orf52 NPIPB7 ARRDC4 CBLL1 NPAS3 C2orf69 TRPM5 CNIH1 ADAM11 DDX46 DTD1 SF3A2 HYDIN TINAGL1 ANKRD6 ARHGAP27 TAS2R20 PRPSAP2 H2AC12 MAN2C1 ZNF19 SLC19A3 TNIP2 SIRPD COL2A1 ALK BSG POC1A ZDHHC22 PLIN3 TGFBR3L CA2 SRP19 MFRP GAST KNOP1 ARSG

Column: pone.0138726.s006.xlsx-random_modules-rand_263
Genes (62): SAP30L HECTD4 TMEM267 HEXB FOXN2 GPR158 BTBD19 H2BC9 ZBTB12 DHX58 ETS2 TRMT1L ZNF81 UNC13D ACTN1 B3GALT1 PTN ZNRF3 PRR11 BAG6 OR2H1 HYAL4 SLC38A2 TRPC4AP ITGAD BROX SERPINB6 OR1E2 SOX5 KCNH4 SRP54 ZNF385C CHMP6 PRKRA SNTA1 ERFE BCAP31 RFFL UGT2B7 SRRM3 GTPBP2 ALOX15 MOG DENND6B DCAF6 RTTN NOC2L SLC12A4 ST18 MBP TIPARP COL12A1 BNIP3L KLF9 SLC25A21 NEURL1B STRN3 OR2T34 KLHL5 ALDOC POLR3A ZNF839

Column: pone.0138726.s006.xlsx-random_modules-rand_264
Genes (72): PRDM9 NYNRIN USE1 ZNHIT1 SLU7 FAM149B1 ZNF382 MEF2D ACKR3 LSM10 ANLN LIM2 DLG2 FOXF1 MAP4K5 AARSD1 MS4A18 SLC60A2 EOMES ALDH1L2 MSI2 ZSWIM4 CDK14 EPS8L1 CCDC28B SCRN2 PTCHD1 PLCXD3 RGS16 LY6G6C NADK SLC9A3 TXNDC2 CHFR APOL2 KCTD16 MTBP PON2 MTPN NUDT12 DHX16 ETDB ASPHD2 ZFP1 TPST2 ALDH6A1 ZIK1 TM4SF19 HYDIN TOLLIP SLC39A6 GMPPA CADM2 OR5B2 DDX43 KMT2A SEMA6B ASPG HECTD2 LAIR2 CETP P4HB ANKRD40CL SLC16A1 HNRNPC SPATA31A7 MRAP2 THOC7 MSX1 TNFRSF17 SULT1B1 C1orf53

Column: pone.0138726.s006.xlsx-random_modules-rand_265
Genes (69): CD300LD SPP2 PCYT1B KDM4E BTBD16 UBD GDF3 ASIC4 CHAC1 CHRD ZBTB22 LTB KRT13 GABBR1 PSME3 INAFM1 THRA VARS1 PTP4A2 RNASE11 IL22RA2 POLR2K EXOC4 NOTUM MMRN2 RMND5A NDUFB10 SMO TOP1 CRB1 DGCR2 CISD3 ZBTB3 ADAM22 OR9A2 ARHGEF2 RPIA PLCE1 LAMP2 TMEM132C KCNK13 S1PR1 SLC6A2 ZNF142 ACOT12 TRIM26 ZNF860 FREM1 BCL7A REPIN1 ZNF71 TIMMDC1 NFKB1 AIF1 SSB A2M GTF2H4 ELFN2 ADCY7 LY6G6F ARHGAP19 NICN1 SLC31A1 PHACTR1 AMPD3 HCN2 MID1 NOVA2 CCM2

Column: pone.0138726.s006.xlsx-random_modules-rand_266
Genes (63): SNX3 OR2G6 ZNF568 TXNL4B KRTAP21-2 RNF11 OR5T2 ALDH1A2 MRPS2 WTIP BIRC7 LTC4S SLC9A5 OR52I2 SLC38A1 CBX8 NANOS1 MMP28 KRABD5 OR13H1 PAMR1 HLA-DRA C7orf33 CFAP47 WFIKKN2 CLMN WIPF3 RMDN3 SEMA3D MAMDC4 EGLN2 OR2V1 TOMM5 ETFA PTH LENG8 MYCT1 ZNF419 ATP5MF-PTCD1 LEF1 DNAJC27 NKAIN1 MVD CAMK2N1 LMOD3 ST8SIA2 CCDC68 MAML3 OR10A3 DCST2 ASPA COL6A1 ZFP57 HSPA1B TDRD12 CAPRIN1 CENATAC OR8D1 ZNF737 ATP6V1G2 F2 CLN5 KIFC1

Column: pone.0138726.s006.xlsx-random_modules-rand_267
Genes (70): NEGR1 FAM204A GMPS NSFL1C RHEX FOXD4L3 OR13C5 KIF18A BZW1 ADH5 TFPT PWWP2B BDKRB2 NKPD1 SPATA22 CDPF1 RTN4 GPR137C ERBB3 TMEM87A ZNF891 OR51V1 PPP2R2C ZNF700 MICOS10 KCNK18 DBX2 ZMYM1 CASTOR1 ACACA HLA-DQB3 LCE2D SMARCB1 ABO ELOVL4 RNF39 FBXO43 PEX12 VRK1 PDCD2 DDX5 FTHL17 NDUFA3 IFT88 CIMAP1B GAN SLC2A4RG LILRA3 SLC13A5 PTGES3 CD160 NTRK3 TMEM278 NUP62CL ZFYVE1 EMCN SCD5 SBK2 NR1D2 TRIM15 DPRX SRSF3 NPC1L1 CATSPERB CCNG2 TSLIG1 ZAN FUT7 DECR1 CLEC6A

Column: pone.0138726.s006.xlsx-random_modules-rand_268
Genes (68): FGD5 C5orf47 KCNK5 MYNN BBX TLE5 TARM1 DMWD TUBGCP2 VWDE BRD2 TAS2R43 CASP6 FEM1B SOX10 TRPS1 ZC3HAV1 TCF19 GPR153 IL2RB UBE2E2 PRPF39 PPP1R3D RTF2 L3HYPDH AKR1D1 PRPF38A ZFHX3 CPD PROSER2 SNF8 CT47A1 CYP2A13 HLA-DQA1 DENND11 FAM90A1 FUT3 PSG1 MSI1 TXNDC5 NDUFC2-KCTD14 RASGEF1B LRRC8A LILRB1 PCARE KRTAP5-3 CLRN1 CHD7 PRM2 CYP39A1 SULT1C3 UBIAD1 FAM221B CFAP70 BPY2 TMEM116 RMC1 AKR1B10 FAM76B CDIP1 ZNF329 MON2 HLA-DQB1 DDI1 PSME4 PAK1IP1 LCN12 KRT17

Column: pone.0138726.s006.xlsx-random_modules-rand_269
Genes (67): NCSTN MAPK4 ATRX PRR33 C1D FRAT2 NIN METTL27 SCFD2 ELF2 DNAJC24 F11 DEPDC5 FBLIM1 CHST12 LDLRAD1 ENTPD7 NLGN4X CYP4A11 ZNF215 ZNF750 LRRIQ3 RPS6KA3 HSPA1L TMEM91 GSTA4 CCDC34 RPL35A TIRAP COQ6 FJX1 CCIN FDPS WDR47 SPMIP3 MAF1 LCE6A MMP26 LSM12 KRTAP11-1 TMEM174 CWC25 MLH1 OR5A1 SLC18A3 LRRC23 CATSPER2 SFTA2 MARK4 HDC HLA-DRB3 GASK1B AK3 IL24 HS3ST5 HYLS1 OR2H2 RGS11 PDE3B NUTM2D NUDT5 ANKRD6 PPT2 CD47 IL36A LY6G6F DAXX

Column: pone.0138726.s006.xlsx-random_modules-rand_270
Genes (68): ITK SMARCAL1 CHIC2 RNF39 CNTN3 LCE2C UMPS COA4 PMP2 CSNK2B STRN SERPINA11 ANP32E IRF6 CENPH HAGH ZNF511 MSTN PRMT2 ATP5MC2 TAS2R13 F13B TSPAN31 ACYP1 YPEL3 LPAR5 ABCA3 TM9SF2 OR1J1 HOMER2 TSR1 ATP6V0E1 IGF2BP2 NAXE DDX5 B9D1 TEX15 OR5V1 NFAT5 RNF167 SLAMF1 SRCIN1 DAB2 UBE2L6 BTBD10 DEFB104A PWWP2B UTP3 DEMA1 ZFPM2 PTK2 YY2 LIN7B PPT2 SMTNL2 SUPT5H NAP1L3 TPH1 PREB TALDO1 TMEM247 MFAP3 BET1 NXF1 CCNJL COL11A2 DCDC2 EPS8L1

Column: pone.0138726.s006.xlsx-random_modules-rand_271
Genes (63): SENP1 RRP15 SNX16 SUSD6 DNAJA1 FHDC1 TRPC3 EZR PLA2G6 SLC25A39 DCTN1 RBMX SLC7A2 TPRX2 UCKL1 CYP11B1 CACNG6 KCNQ2 MNS1 BAALC MED7 RPL30 IFNA13 EEIG1 FRMD3 METAP2 RUSC2 LY6G6F SUMF2 ASB8 MDFIC GLRA1 APOOL PLGLB2 FSCN3 DHCR7 HTRA4 HRH4 EFCAB5 GSTZ1 GAR1 PRSS16 REV1 ABRA HCFC2 RBMS3 MRPL13 LEO1 TROAP PLVAP TAS2R7 PTPN20 SYVN1 AKAP11 OR8S1 KBTBD3 NOP14 LBX2 TEX36 FLOT1 FRK ZNF837 SRP14

Column: pone.0138726.s006.xlsx-random_modules-rand_272
Genes (67): SLC2A4RG MFAP3 NUP35 TCEAL9 TTC12 MBTPS2 HEPACAM2 PLCXD1 HLX ASRGL1 PLIN3 STRADA CEP41 TOMM22 DUSP1 CAPN9 KLF11 PRELID1 MYO1D DCT PRPF6 EQTN SLC7A6OS PPM1H GSN ADAMTS3 FSD2 GLCE PHACTR1 TMEM164 PBX2 RAB42 LRSAM1 EPB41L3 PRSS57 MOGAT3 ARHGAP20 SEC31B SLC4A3 B3GALNT1 SLC25A11 MOB1B KLF16 PHF11 RARG CFAP91 EIF2AK2 SYCP3 IL20RB NMNAT1 TSR1 PUM1 PC NPW MAP1LC3B PET117 NRG1 DCAF16 TFEC C11orf65 GTF2IRD1 TMEM130 SPON2 PRSS55 CCDC85B THEM6 TAF4B

Column: pone.0138726.s006.xlsx-random_modules-rand_273
Genes (67): STARD3NL ERBB2 CFAP184 PAK6 PTPRH TAF1L RNF113B RBM33 CHRNB2 TM7SF2 OR8J2 GGN RGMB MAP3K19 GIT1 SP6 PGLYRP2 IGFBPL1 AP2S1 PIGQ OR11A1 SRSF3 ARL16 MICALL2 IL32 SLC12A9 SEMA3F NCF4 NHLH1 ELF5 TMEM196 ATF1 PNMA8A ZYG11B SLC25A18 KRTAP5-8 ZNF628 MYO7A TRAPPC4 CDK2AP2 PAICS CENPVL3 WFDC10B LRRTM3 NOC2L MELK ANKRD42 AP3S1 ETS1 LIG1 HLA-C SLC5A7 ZNF486 CTXN1 SNAPC3 TTC22 MC1R STAM PSMB1 SACK1A ALG2 CDKN1A KCTD8 RPUSD1 ATP8B2 NEU3 PDCD6IP

Column: pone.0138726.s006.xlsx-random_modules-rand_274
Genes (72): NAA25 DAXX NSL1 F5 SPINK7 TTLL1 CD4 CLEC16A KRTAP22-1 ADGRV1 UTP6 PANK4 INS-IGF2 SFTA2 TTI1 ZNF528 ALKBH5 EFNA1 EIF4EBP2 KRT33B HSPA2 PTPRC CCN6 H2BC1 AURKAIP1 WNT7B FAM156A SRGAP3 TIMM9 EGF FOXC2 PAFAH1B1 UPK1A BATF3 SUZ12 SAAL1 CCDC190 PRPH UBE2B EPCAM ADRB3 ZNF273 MRPL21 OR6C1 GGTLC1 FLT4 CYP2U1 PRR3 ZNF165 CCDC158 TOPAZ1 MAP4K1 SH3BP4 CENPVL1 USP5 CLDN23 LSM4 GCKR KCNB2 BTBD17 OR10H3 ARMS2 KHDRBS1 RGS8 TCF20 CHRNA1 EHMT2 ALDH18A1 ZXDC SPTLC2 EXOSC1 SLC35G5

Column: pone.0138726.s006.xlsx-random_modules-rand_275
Genes (58): SRRM5 WFDC9 MKX PRKCA DEFB109B HM13 KIAA1586 PRSS36 SZRD1 AGPAT1 ADPRS HLA-DQB2 PDLIM1 SFRP2 BCL2L10 ARPC4 POGZ NOTCH2 GDF6 TXNL4A PAQR9 GTF2A1L PRAMEF7 ESPL1 SH3TC1 OR2AJ1 MXRA5 FKBP4 TRIM10 SLC25A53 CRX RBM38 MAP3K4 TXNDC2 PRAMEF20 HERC1 COL14A1 BCAP29 KCNJ2 CHRNA6 IL16 CNOT3 CX3CR1 NAA16 IL10 EPOP ZBTB26 KCNT1 CCDC169 TUBB2B TUBG1 TICAM2 MED17 CAMKV NIPAL3 RPRD1A NFYA OR13C2

Column: pone.0138726.s006.xlsx-random_modules-rand_276
Genes (62): CHST12 YWHAH SLC25A44 SNRPB ITPKC ADSS1 HOXA2 GABBR1 BCR CCDC110 LSM7 HDAC10 HLA-DQB3 TYW3 ZNF425 EIF1AY PTGIR CCNJL SPATA25 EFCAB6 CYB5A C2CD5 SLC35D3 MCMBP UBE2H DAP CSTA DIAPH1 STK10 ALG9 SHISAL2A RIC1 C17orf58 LEMD3 SYCE3 ZNF550 SKIC2 IFT81 PRR35 PLIN1 STAC2 ZBTB21 THTPA TAS2R19 RAB11FIP5 ITGAX GNAI2 KIF18A STRBP HTR3A HEATR3 CYP8B1 WBP4 ZNF766 FADD DCPH1 SPRED2 LRRC3C TPRKB SPOCK2 PTBP2 SVOPL

Column: pone.0138726.s006.xlsx-random_modules-rand_277
Genes (59): RWDD2B MEF2A SNRPD2 OR5V1 SPRR2F FREY1 SLC7A7 IL12B PSD2 TRMT2A C1QTNF9 C1orf141 CCL15 ACKR1 CASKIN1 PRKCB MXD4 GGT1 C18orf32 TRIM31 TM4SF18 GBE1 ROR2 OIT3 PGA5 ST6GALNAC1 C8A CCL20 ZNF302 LRIG1 SPOCK2 IST1 SORCS2 SURF2 ERICH5 MUC2 SMDT1 XAF1 STYK1 GALNS PCDHGA7 NENF MIS12 NLRP11 ZMYM5 JCHAIN USP17L7 TTC23L MAGEC1 EIF1 GTF3C5 CFB ZNF574 TALDO1 KRTAP12-4 PSMA7 IPO9 ZNF215 PODXL

Column: pone.0138726.s006.xlsx-random_modules-rand_278
Genes (61): SIAH3 NEK9 HRH1 UBA2 CNFN WDR13 LZTS1 PPP1R2 GLYAT KLK10 TAS2R3 HLA-DMA ISM2 SMIM43 ZNRF1 BNC1 YIPF3 BAIAP2L1 ACSBG2 GYPA KRTAP19-7 RXRB CPNE6 NLRP2 MELTF BEND5 CLDN4 NUDT10 RASSF6 RAPGEF1 PGBD4 PSORS1C1 NKX1-2 CAPRIN2 TEKT4 ARL17B GLA LILRB5 FBLN7 IREB2 IPO9 FDX1 ERICH6 SEC31A ASIC2 CPLX2 UBXN10 PPP1R12C XRCC4 NFIC MOB1A DPP10 COX8A CHAC2 PARD3 CPA3 JMY OAS2 POLDIP3 AMTN CRP

Column: pone.0138726.s006.xlsx-random_modules-rand_279
Genes (65): STAR MYH6 AIF1 CPN1 PRRT3 OR11H6 TRIM10 LUZP1 RIMBP3B FER C11orf21 HPDL ILK C6orf47 SMARCD1 BCAM WDR77 N4BP2 SLC4A10 WNT4 CHKA SPA17 WLS ZNF16 DIDO1 DUSP12 KCTD15 IGHMBP2 CHRNB3 TINF2 CIMAP1D CRIPTO SIK1 LHFPL7 C3orf70 SH2D1B OR1B1 CREBBP KLHDC8A IWS1 USO1 XKRX FAF2 MEAK7 H1-5 TMEM234 PTGFR ZSCAN9 CACNA2D2 LONRF2 ASF1A SLC2A3 ACE2 PARP15 TAGLN2 CYB5R4 NEK8 SSTR3 KCNH8 RGS18 IGSF8 GSG1 JADE1 JSRP1 MAGED4

Column: pone.0138726.s006.xlsx-random_modules-rand_280
Genes (73): SFRP2 FAM167A ASH2L SLC35F5 CHST13 MOXD1 AHCYL1 TMEM9 ZNF680 ZNF521 SHD CCDC28B TMEM204 ADPGK CX3CL1 MTFP1 ZNF284 CD4 LENG9 OR1E1 CD58 DSE DDX56 GLRX3 KDM5A PDSS1 C8orf34 SHANK1 TMX1 CDKN1A SPON1 RSBN1 LDLRAD2 UBE2Q1 JUNB RSPH4A KIR2DL1 CFAP263 OR10AG1 GDF9 CYC1 TRIM5 GATA4 AVIL MAMDC2 EIF4H SRFBP1 POLR3B PRPF39 TBC1D24 RPS14 BLTP3B ZFP57 CCL3L1 ZBTB47 SLC29A3 PHKG2 DENND2C FOXD3 OR2W1 CRYAB PRG2 TMEM125 PPP1R3D WFDC1 IL23R ELOVL1 IDS WDR46 SMNDC1 PLD1 CDH13 SLC4A4

Column: pone.0138726.s006.xlsx-random_modules-rand_281
Genes (66): LSM7 TPRX2 PLEKHA5 FFAR2 NCOR2 GRIA2 ACP6 EPHX1 SYK FOXI3 UTP3 ZNF559-ZNF177 ZNF878 TICAM2 SMPD3 DLGAP3 TAP2 KATNIP APCS PPP2R1A IBTK PROKR2 BRCA2 RPS26 AP3M1 STYXL1 SYNPR ARLN XAGE2 GMPPB KRT33A ASB7 SAPCD1 GALNT2 TEX35 AZGP1 DNAJC4 CSRNP2 CHST8 ATP6V1E1 OR2H2 CTNNAL1 LRRC39 ZNF813 HSBP1 LCE1C CTAGE15 UBR3 RPS4X CDC5L NRGN EPB41L4B USP39 KLK3 CCDC170 TMEM176B KRT86 PPIAL4D HMGB2 STON1-GTF2A1L DUSP11 CNN1 RNF11 CASP3 PCDHGC5 PPP6R3

Column: pone.0138726.s006.xlsx-random_modules-rand_282
Genes (69): MAF DOT1L ATP5F1D TMEM74B CDC42EP3 RECQL DERL1 CDHR3 REP15 SFTPC LRRC8A ACBD5 CYP2E1 GPR148 MGAT1 EZH2 OR4N4 TMEM128 MRPL18 CHCHD5 SRD5A3 ACSL6 KRT16 FIGNL1 ZNF432 EDEM3 SMPD3 HLA-DQB2 STXBP3 KIF2A SAP30 ZNF527 GPAA1 RNPC3 MYL2 TAF5 SPCS2 KRTAP20-2 TERF2IP C11orf52 MCCD1 OR14J1 ZNF648 WDR49 NUTF2 ACTR6 SLC33A1 PROB1 SRSF12 ADM2 TGFB3 SLC22A24 PDLIM2 JOSD2 SLC16A1 GAL LSG1 ACRBP RXRB GALNTL5 PSKH1 EIF4E3 GP6 ZC2HC1B GALNS OR13G1 RTN1 ICAM3 USP2

Column: pone.0138726.s006.xlsx-random_modules-rand_283
Genes (68): SCRT1 ELP6 ZNG1B COQ5 FRG2 OXTR CHEK1 INAVA CALHM6 ARMC9 PNP CTPS1 CACTIN FBXW8 TACC1 NFAT5 CHD9 CPD SPIDR GRIFIN GCLM TSPAN14 C11orf87 CFAP97 ZXDB IGSF9B AGL MAP2K4 EDEM1 TRIAP1 SCD SPACA9 CEMIP TRIML1 SYT9 FREM3 A2M MMUT BYSL DUSP26 ZNF554 UTY ABCD1 LNX1 ABAT PYDC2 PUF60 APOBEC3D CCN1 H2AC1 NOP2 SLC38A4 MYL10 GABARAPL2 TMEM9 NOL12 SMAP1 EIF4E3 GTSE1 CYLC2 GASK1B ADGRF1 SPNS2 CNPY4 ADAM11 CALCA TSPY3 NTSR1

Column: pone.0138726.s006.xlsx-random_modules-rand_284
Genes (63): CSAG1 NEMP2 GYG1 OR8B2 RAB39B ZNF248 MPEG1 RCAN3 CES3 ZNF716 TMEM150A SLC52A1 PARN ZNF304 TESPA1 SPMIP10 CRCP SPACA7 CAMTA1 NOP53 FBXO9 ENPP6 PTGES2 MMP3 MBOAT1 ARFIP2 MPRIP CFAP97 SHANK3 CUTA OR2V1 CARD8 AHDC1 ACTL6A GNB1L ROR2 PRRC2A C1R PFKP MSH4 CCDC81 APOBEC3A KRTAP19-6 ADPRM EIF2AK2 RNF213 RIOK3 EMCN RSBN1L CFAP44 ZNF480 BRCA2 GAST ARF6 HS3ST6 TRIM47 CNPY4 F7 BDKRB1 CT45A1 PRRT4 CDY2B LRRD1

Column: pone.0138726.s006.xlsx-random_modules-rand_285
Genes (70): ADGRL4 SRSF10 ANKRD39 CNOT11 IL6ST TAOK1 ACSL4 LIPJ C17orf75 GRID1 CALD1 PSMG2 DSPP B3GNT6 ZSCAN5B HMCN2 HSD11B2 AGPAT3 S100A1 ORC4 HLA-DRB4 DSEL NUSAP1 ABCB9 EPN2 NTAQ1 LDOC1 DDX51 PPDPFL PRKG2 PCGF3 IL17RA KIAA1191 ZNF559-ZNF177 SNAI3 NAP1L5 RSBN1 MBNL3 DNAJC7 GPR27 FOSB CCNI SHISAL2A RIMS3 MED26 HOXD1 TAS1R3 OR1S1 GTF2F1 PTGS1 DLL3 CFAP107 RCN1 CLEC11A TRIM26 TNFSF15 UQCRB CEP295 CLDN4 LY75-CD302 KCNJ3 SLIT3 GOSR2 TYRP1 GNPTG DLGAP1 JOSD2 DSG4 DRAXIN DUSP22

Column: pone.0138726.s006.xlsx-random_modules-rand_286
Genes (71): WIZ VLDLR RNF32 CRY2 PTPN5 LIG3 GPX8 ZNF618 MYO1A ANKRD46 AFM PARVB OR8H1 CPNE3 BCL2 RPS6 RGMA C11orf52 RNF39 TRIP12 OR5L1 SKIC2 CARS2 FAM174C TPGS2 IRF7 REDIC1 COLGALT1 RASSF5 UBD PIBF1 U2AF1 PTK6 CYRIB PLEKHD1 UBE2E2 TRAPPC4 OR2L5 PHF8 MSH2 LAMP2 DHRSX DKK3 SAMD11 MYO1H ZNF507 ELK3 C20orf96 TUBE1 CFAP73 GPX6 UBE2W CXCL12 CTR9 TOX3 SHROOM1 DNALI1 RAP2B HNRNPUL2 MFNG TSHZ2 PUF60 IL17F KRTAP13-2 ASPHD1 CERS5 EIF2AK4 PYCR1 NMB KLHL40 MAPK9

Column: pone.0138726.s006.xlsx-random_modules-rand_287
Genes (74): IFT20 ETV3L TLN2 RNF25 SLC5A4 KCNJ4 NAT16 MAGED2 ZBTB46 DNAI7 FRG1 STK25 PACS2 HLA-DRB1 ERBB4 TLX2 FYRD1 ARAF TBC1D10B GPR3 LILRA2 EIF2B4 CCDC51 TDRD3 KLHDC7B ABHD2 PRXL2B CFAP43 MSANTD2 EGFR MCM10 HIVEP1 VN1R4 CEP120 JAK1 SLC27A3 MCEE FUZ ATAD3B DCTD GRPR GLP1R EPS8L1 DLX1 KRTAP19-6 RIPOR1 CGB2 DCDC2B MALL MBD6 HSPA1A PPP1R27 PRELID1 GOLGA8F PDE10A KNSTRN PLA2G4A TP53BP1 BTG3 VIL1 IARS1 ARID1B LPP CCR7 GPSM3 PARP2 TRIM63 ZNF844 NRM LMX1B SYNGR4 MMP14 ASB6 TOB1

Column: pone.0138726.s006.xlsx-random_modules-rand_288
Genes (74): MYO1D ACBD6 TAS2R30 FSCN1 ARHGAP42 DNAH6 OR2L13 DNMBP KRTAP20-1 SCMH1 SNTN CHPF2 BET1 ATP7A SLC7A13 PPP1R21 DDIT3 PSEN1 ITGB1 ANKRD26 HTN1 F8 EIF4G1 EPS8L1 TYRO3 PAGR1 JOSD2 ARMC10 DENND4A GABPB2 SPATS2 HLA-DMB CPSF7 YJU2 LAMB2 KLHDC3 FAM181B NIBAN1 ALG8 RBP3 GAST NECTIN4 KCNK13 ZNF146 AGER AMTN OR2T35 UGT3A2 FUZ GK FAM110D P2RY2 KRTAP10-10 FBXO41 VPS37A BST2 ZUP1 KLF4 WNT7B KRTAP5-9 GGT1 DNAAF8 IL27RA DRC12 OR8K3 RERE TFRC FARP1 DERL2 C10orf62 RASL11A AP5M1 PAX5 RGS2

Column: pone.0138726.s006.xlsx-random_modules-rand_289
Genes (65): MYOM2 SLC2A4RG CC2D2A HSD17B11 STIMATE-MUSTN1 GKN1 CALHM2 RUSC2 FAM120AOS TAGAP UPF3B PSMD3 FBXO24 NGLY1 CSHL1 PRKAR2B PSMG1 DTNA HTN3 ZNF513 IL21R MMP24 OXSR1 FAXC PHYHIPL PRKCE TDRD12 OR5AS1 GARIN5B BLOC1S5 RNASEH2B IFT81 DAXX SRSF1 MCTP1 CHI3L1 OR1A1 TNS1 HLA-E RABGGTA MTMR10 HLA-DRB4 INSRR FMNL2 RARB ATXN7 TPX2 C2 B3GNT6 UBAP1L BHLHE40 GARIN2 CEACAM16 SC5D CLIC6 ZFYVE21 DEFB107A OR2B11 SYK PSKH2 OR2F1 IFITM1 LTB TM9SF2 GADD45B

Column: pone.0138726.s006.xlsx-random_modules-rand_290
Genes (74): PDXK KRTCAP2 SPCS1 CLEC2A PPP1R37 USP28 TSBP1 CSN3 SERINC4 RNF10 TSPYL5 TNFRSF11B STRC SSBP1 TMEM39B BICRAL ZNF784 DTX1 CLDN4 CTNNBL1 SNRPB2 TDO2 CFAP46 ITIH2 BORCS5 PPT2 PXMP4 TEX14 SRCIN1 GP6 NLRP14 KLRC1 KCTD9 PRR14L SRSF6 ADTRP ACLY CHD1L FDXR NDUFB9 B2M CHRNA7 SYNGR3 EAF2 OR52B6 PRSS54 ANKDD1A NSMCE3 GXYLT2 SP2 ANKRD10 ASB12 NBPF9 KRTAP8-1 ENTREP3 ENO4 FAM20B DDX55 UBE2E1 CDC23 CACNA2D2 TMEM81 HNF1B ZNF304 PARL CASP8 PPP1R11 C1orf54 OR2J1 PDE3B CAV2 WNT1 HLA-DPA1 STPG3

Column: pone.0138726.s006.xlsx-random_modules-rand_291
Genes (67): SYCP1 SHKBP1 IL7R TARM1 RFXANK ARHGAP27 ENOSF1 DMPK TRIM44 SZRD1 GPR32 CHMP2B TMEM130 FCGBP LZTS2 RAD51D BRD2 GRAP2 CABP5 PAGE3 ATPAF2 SEMA4B ABCC2 POM121 DPM2 POF1B APOM IDO1 WDR7 ASB8 UBE2Q2 HAP1 TMEM179 PGF ZBED6 DARS1 AADACL4 TULP2 RBM7 ELF1 ATP6V1F ZC3H13 EFCAB3 LILRB3 LY6G6F PLEKHM1 SNRPF TRPV6 KIR3DL2 DEFB121 PBX2 DHRS3 UBC HTR3C MALL BCAR3 RFLNB NOL7 CD38 RPS18 ST8SIA1 CD9 SPIB DNAAF8 LGR4 STX19 POLR2J3

Column: pone.0138726.s006.xlsx-random_modules-rand_292
Genes (71): SLC25A14 PCBD2 CBX6 GAB3 NRM PPP4R3C SLC22A14 ALPK2 TSEN34 FAAP100 PRR23A MED25 CNOT3 IFT52 SEC14L3 GNRH2 RAET1G SERPINA6 HLA-DOB PCARE SKOR1 QRFPR FUT4 KIF1C DRAXIN CRADD GRAP PPP1R36 PRR5-ARHGAP8 GPHRB HLA-DMB CDKN2A GFRAL IRF3 ZFP30 FZD4 HTR1F OTOF EIF2B2 RFX3 DPH2 TAB3 GLP1R TRPC5 NOP9 PTDSS2 TNF PTGES3 GOLPH3 ADRA2C MRPL3 PDZD7 ANG TMEM50B TAPBP FXR1 EPB41L4B SPDYE2 HEATR6 GPATCH11 CCL4L1 ZBTB6 GPBP1 FMNL1 RASD1 FLNA SUSD2 KLHL6 OXTR ITGB3BP EHF

Column: pone.0138726.s006.xlsx-random_modules-rand_293
Genes (63): PSORS1C1 SPNS1 UXT PLK3 BORCS8 CABP2 CNOT11 HPCAL1 ZFP57 KNCN EIF3CL FOS TUBGCP3 NMB TAGAP ZMAT3 WDR11 RS1 KRTAP9-1 SCAMP1 TASOR2 DNAJA3 H3-5 CGREF1 ERVK3-1 KIZ ZNF727 HDDC3 PBRM1 ATP10D EIF4G3 ZNF747 MCM10 TFE3 NACC2 CORO6 ARHGEF7 PEBP1 PSD3 NIPAL2 C10orf67 DTX2 NCOR1 AGPS ARL17A HUS1 CCN1 COL4A5 ROR2 CTBP1 LAIR2 ABHD3 NCKIPSD STAMBPL1 DHDDS UBA5 COG8 ARHGAP33 GSDMA SMIM29 SIRT3 GRN GOLGA6L7

Column: pone.0138726.s006.xlsx-random_modules-rand_294
Genes (73): ALDH16A1 FCHO1 IL23A DHX58 ATAT1 LRRC23 ARHGAP36 VPS13B MPZL3 PHF23 DRC2 MATN2 PHF12 DNM2 TBC1D30 TMEM186 LEFTY2 COBL CSKMT GCKR MACIR TRIM42 CBX4 CFAP68 ZNF454 IPO9 POLR1H ID1 LRRN4 PGC PIF1 SESN2 SDK1 HTR2C CSAG1 VPS16 SYCP2 RPL29 HK2 TASOR TMPRSS13 BLOC1S6 ANKS1B NFKBIE ZBTB22 CRY2 DDX47 PSORS1C2 CRX NUDT18 ZNF790 OR9A2 HEPACAM FRS3 PLAT NOL10 GPN3 GRAMD1C SLC6A13 FAM236A CPSF1 TENM2 S100A8 EIF5AL1 NPB PPP1R10 AVEN ZNF770 CNOT3 LRRC75A JUNB OR10A4 EVI2B

Column: pone.0138726.s006.xlsx-random_modules-rand_295
Genes (65): SPSB4 ACSL3 SLC43A2 ASF1A ENTREP1 ADGRF3 ADH1C TRIM43 SHOC2 SOCS2 IFT172 DNM1 KMT2E USP17L2 TBPL1 TTLL10 LRP2 FLOT1 TRIM47 ARHGEF18 MBTPS1 ZNF507 LRRC4C PSMB9 DDR1 RBBP8 IAPP TRIM49D2 TMED2 KDM4D CAGE1 SPATA31E1 RBIS KSR2 IL40 ZCCHC3 ZDHHC18 PRKACA CDH11 LTB GRM7 ZMYND12 OR51D1 ROS1 GPSM3 DIDO1 MUCL3 CD58 POLR3D UBE2B CCNE1 GRAMD2B SLC12A3 AFAP1L2 GRAMD1A NFIB OR4Q3 IL38 ZSWIM1 HIC1 MRPL17 DCANP1 DCAF4 RPP21 ZBTB17

Column: pone.0138726.s006.xlsx-random_modules-rand_296
Genes (77): ERI2 PLIN2 WDR24 DELE1 EPHA2 E2F3 STX4 LHX4 TRIM26 TAT PFDN2 SOD1 PPP1R11 COTL1 KAT8 PLAC1 CCDC198 CTSK WNT6 ABLIM1 KRTAP26-1 CLIC1 CSNK1A1 ARMC12 OSBPL6 TNNT2 GSTA1 TOMM6 COMMD9 TCTN3 SLC9A4 BCL11B SGK3 DZIP1L MYCBP H1-1 ZNRF2 SLC25A47 NPIPB7 NOL7 ANKRD2 CNNM4 DESI1 ABCB5 SLC22A24 ADRM1 RHBDD1 NXPH1 TBC1D9B FAM90A26 POPDC1 TMPRSS11F SIGLECL1 KIF26B GDPD2 PEX14 DNM2 SLPI LRPPRC LATS2 FBXL16 URM1 SMAD3 CHIA NIBAN3 CEP63 BDNF CYP4F11 CA7 PASK FABP1 IFNA7 HTR7 IGFBP2 NME1-NME2 AIDA CARD11

Column: pone.0138726.s006.xlsx-random_modules-rand_297
Genes (55): GNPAT SMS SLC6A1 PRMT7 ALS2CL MORN5 FBXO5 MYH6 GPR31 CEBPB CUL5 OR2W1 NOG COASY SPTBN5 CTNNBL1 C4A XRCC6 CCP110 NOP2 ZFP57 ZNF420 ZC3H11A LIMD1 OIT3 AMMECR1 POU5F1 LGI4 SYCE3 DCHS1 FUNDC1 DLX3 BRAF NTRK2 C6orf136 YEATS2 CACYBP H2AC18 SLC5A9 BTN2A2 UMOD LCE3E ZNF479 GLI1 CFHR4 BRIX1 OTULINL PDLIM1 ZBTB9 PRMT3 BRSK2 ST3GAL6 SORCS3 TOMM7 CNOT3

Column: pone.0138726.s006.xlsx-random_modules-rand_298
Genes (69): MYF6 OR12D3 DHRS11 HDIP1 TRIM39 RETN SERPINB13 SLC46A1 CA5A FABP9 H1-2 ATF7 OR10G9 INSYN2A TMEM130 TMEM182 MME RARS1 BBX BCL2A1 ATG101 THBS1 ADAMTSL1 GLG1 LFNG TRIM40 TXLNG DOT1L SLC41A2 DEFA3 EXOSC8 TRAM2 CCDC136 RCN2 ZNF25 BAP1 TUBGCP5 UGT2B7 DTNBP1 CXCR2 CEP70 CFHR1 POLG OR2H1 FGF8 HSD17B4 SCGB3A2 CST5 ASCC3 SMARCA1 DPCD OSR2 ARSG KLHDC4 DLGAP3 DUX4 PLA2G4F SUSD3 H2BC18 FAR1 MRE11 ZRANB1 ACSL5 GBE1 HABP2 EMC2 CACNA1E PFDN2 AMZ1

Column: pone.0138726.s006.xlsx-random_modules-rand_299
Genes (58): SIK3 OR13C4 BPIFB2 TMEM278 SULT2A1 RANGAP1 TTC38 MACROH2A2 CD164L2 KATNB1 LIPG CAMK2D TYRP1 TMEM250 GPR4 SYCP2 OGN NME2 SPMAP2L PRRC2A RTRAF CAV1 JAZF1 SLC6A4 RIOX1 TERB2 COX11 OR2F2 TMUB1 FAM229B ACTL6A PES1 DMRTC1B SCN8A PIP5K1C LTN1 SYNCRIP LRRC53 CEP164 KRTAP19-6 CFAP300 MED15 BHLHE23 ZMYM1 QTGAL CHMP6 YIF1B HERC4 GTF2E1 ARID4B PRIMA1 MPHOSPH10 PDCD2 MMP23B MADCAM1 SLC39A3 ACAA1 SPINK6

Column: pone.0138726.s006.xlsx-random_modules-rand_300
Genes (66): UAP1L1 CNTD1 ABHD17A OR52K1 CNOT3 OLFML3 SLX9 AFG3L2 MARF1 TTLL13 TSSC4 FUT2 EHMT1 THAP8 BOD1L1 SPMIP9 OR2T33 TEAD3 DDX55 SLFN11 FLOT1 OR52I1 C1QL1 IFNG GLYCTK CSNK1G2 HUS1 DENND1C SPATS1 LBP LTB DNAJC17 SETD1A ELP6 TPRN MSMB HHAT LRRD1 TEX30 CREB3L1 HLA-E BLTP3B TFPI2 OR4F21 TSEN54 TNFSF13B GMPPA CLTCL1 GRM7 CSH2 OTOP1 NWD1 UNC5CL GSK3A GDF1 NDUFAF7 PRKCQ ADRM1 BOP1 THAP7 MEOX2 GSC2 VMAC EPS8L1 OR6C6 DSG4

Column: pone.0138726.s006.xlsx-random_modules-rand_301
Genes (69): PCDHB4 OR51G1 AK9 ALG9 MAPK8 DUSP11 SERPINA1 CENPVL2 CALML3 POU3F1 PHPT1 CLDN1 ENOX1 SIX5 HSF2BP FFAR1 TAF5 GSX1 CSRNP1 MTMR14 PILRB PGAM2 AP2S1 MAGED2 TRIM26 ZNF484 MYH2 GTF3C6 NFKBIL1 BARD1 F2R ENO3 WASHC2C SLC9A7 IMP3 ODR4 APH1A FCRLB LIPJ OR7D4 TMPRSS11A LARP6 ZNF552 EGFL8 PLXNA3 CT47A2 UAP1L1 TRMT6 TMEM9B SALL1 GAP43 CLDN8 CREB3 ALDH3B1 GHRL GSTA5 SYT13 P4HA3 RAD21 IFT20 TIMELESS UGT2B4 ZIM3 MIA2 AKIP1 H3-5 ST6GALNAC4 AMD1 DERL1

Column: pone.0138726.s006.xlsx-random_modules-rand_302
Genes (67): SIK1 PPARA NAT9 VPREB3 PRSS55 CCSER1 KCNK2 ACLY GTF2E2 FAM171A2 AIG1 FAM120A CCNYL1 OXR1 DYRK1A RUSC2 TOX HTATIP2 PARP11 ATP6V1B2 ITGB1BP2 MLIP SAT1 IL13RA2 TMEM91 EFCAB14 RPL7A CDH15 RAX RBBP8 SNX33 GLIS2 CDK3 TNXB MT1B PSD3 ARF5 INSRR ANGEL1 MAGEA8 GNMT CES5A AP1S1 ZKSCAN8 LEFTY2 YIPF3 AFF1 DPF2 GALNT16 ZNF707 CPLANE1 TMPRSS12 SLC9A1 EMILIN1 POU6F1 VEZT GPATCH4 CNOT11 ARL14 CCDC198 CSDC2 C6orf15 GASK1B LILRA4 TAFA5 HLA-DRB1 C19orf53

Column: pone.0138726.s006.xlsx-random_modules-rand_303
Genes (58): GCH1 GABRR2 TET3 ARFGEF1 IQGAP1 SERINC4 SRPRB LIMK1 GCDH TMEM138 NFKBIZ GSK3B CRBN LTA CPOX GPR25 PYY NRG4 ZNF423 MISP ENTHD1 WASHC3 MYBL2 CYP27C1 DNAH14 GATAD1 ARIH2 MS4A14 CXorf49 PSORS1C2 SRRM4 LSM5 RRAGC NDFIP1 TRMT44 METTL26 TMEM179B HRNR GOLGA8B PTPN21 CCNB1 CERS3 APCDD1 SLFN12L ZFAND4 RHOQ OR6K3 ZSWIM5 OR2J2 TMEM169 SNCAIP TREML1 CFAP276 HTR7 PDE7B COPA BTN3A2 CPNE2

Column: pone.0138726.s006.xlsx-random_modules-rand_304
Genes (61): CATSPERQ OR51E2 FCRL3 GNL1 GDF2 SCAMP4 GNAT1 THBS3 UBA52 IL31 RNF145 RAE1 ZNF114 HOXA1 SERP1 MCHR1 CCDC126 RAB27A CD48 ZBP1 DCK ADGRA3 DGKB CALCR RSPO2 WDR59 KLHL17 TMED2 SMARCA1 GABBR1 GIMAP5 CYSLTR1 PLIN3 UNC80 RTBDN ARNT TRIM10 PAPOLB CCNE1 MRGPRE TUBGCP3 ZDHHC22 DCLRE1A KCNV1 THAP1 TNFRSF10B PSG6 NBAS DPYSL2 RIC8A FRMD8 BCORL1 ZNF471 ASH1L TRIAP1 KCNK13 H2AB2 GLI4 LOXHD1 TM7SF3 PTGS1

Column: pone.0138726.s006.xlsx-random_modules-rand_305
Genes (60): CHRNB2 NSD1 H2AC25 PFDN6 TRAPPC4 LY6G5B RPL9 P3H3 NUTM2D ODAM LEFTY1 DET1 HNRNPUL2 SIAH1 GIT1 PLEC BST1 RPA2 GLUD2 PTPN20 PDLIM3 PGAM1 ODAD2 CIT MYO18B RHEX CSTB VWC2 SPN IL1RAP RPL37 MOCOS SLC16A10 MUC7 EFCAB5 IDE SERPINI2 SF3B3 ZNF891 GCK DPP7 ZCCHC13 NT5DC2 MIDN CABLES1 CDC14A NEU2 FAM20C TMC4 RC3H1 SRF GTF2H1 CFB SCML4 NRM OR2H1 KCNJ13 PRKCB ABRACL CEP41

Column: pone.0138726.s006.xlsx-random_modules-rand_306
Genes (73): TP53AIP1 FAM89B TBX21 SLC4A10 FOXL2NB PRSS58 EDEM1 BLMH IL17REL OLIG1 GPATCH4 CPNE3 ELK3 TEKT1 CD7 DAAM2 CR2 KIF14 GPBP1L1 EXD2 PAG1 KCND1 NXPH3 TEKT4 DDR1 APBB1 TRMT5 CD40LG IRF3 FUCA2 PSPC1 SLC9A3 GPR149 KITLG SRRM5 ANXA2R PURB FAM25C OSGIN2 SEC61A1 VSIR PPM1B CUTC SKIL TRIM26 SEL1L FPR3 AGR3 NKX2-2 GK FAM43A MPPE1 PNPLA1 SEC24B BLK DCN NOL7 SLC16A4 IGDCC3 SIX1 SIRT3 NLRP14 C4orf17 GSTO1 TEX55 SLC5A2 DSN1 ZNF367 TATDN2 CER1 TFAP2C ABHD11 NSL1

Column: pone.0138726.s006.xlsx-random_modules-rand_307
Genes (63): CHMP2B CHRNB1 LCLAT1 ARHGEF25 TSKU UBE2D2 NEU4 GTF3C5 GPAA1 NEXMIF DERA POT1 SMAD2 SUB1 VCP TGM1 TSPAN8 NBAS ATP6V1D ARMCX5 MAX TRIM31 HOXC5 ESF1 TEX36 PSMC3 BAHD1 SKIC2 PIK3R1 CPSF7 ZSCAN31 TRMT10B KRTAP3-2 RSPO3 CSTL1 RAP2A MAU2 BRSK2 DMP1 MMAA KCNMB4 SREBF2 IER3IP1 SURF4 OR4K1 EXD2 LAMA5 ALKBH4 TMEM175 PCED1A NDUFAF6 RPL39L OTUD4 LDHD JMY ACLY PPT1 AGBL5 OR52B2 NUDT8 BAP1 CCDC7 OR2T35

Column: pone.0138726.s006.xlsx-random_modules-rand_308
Genes (58): NUSAP1 TSBP1 AMBN PLAU YIPF5 PSG5 TMEM37 ATAD3B CRB1 KRTAP19-8 PEBP1 CHFR PYHIN1 ALPG CPB2 CDK16 CDC34 ACCSL ANAPC5 ANKRD50 H2AC18 APOH FOXD3 TCEAL9 SDR42E1 COP1 G6PC2 SLC20A2 PRR3 FCRLB ARHGAP42 SLC35H1 SLC35D1 HECA MAP1LC3C SLC38A4 ZNF365 CEP95 NPM3 NDUFA2 NIT2 PRG4 PIAS1 COQ8A FAM50B GPSM3 BCLAF1 CEBPB LLGL2 GPR37 MAS1L TMED7 POP7 CHST2 RABEP1 WDR45B SH3GL1 KAZALD1
